Source: Rummagene, which extracts columns of genes from supplementary tables. Genes are given as human symbols even where the study used another organism, and not in the table's order.

Genes (42): RPL10, RSL24D1, RPL11, EEF1G, NPM1, BTF3, RPS14, EEF1B2, RPS23, RPS6, RPS25, RPL4, RPS3A, RPL14, RACK1, RPL15, RPL10A, RPS8, RPL12, RPL41, RPS13, RPL24, RPL5, EIF3E, HNRNPA1, TPT1, RPS15A, RPL7A, NSA2, EIF3L, RPL17, CCNI, EIF4B, RPL31, IGBP1, RPL3, RPS4X, RPL22, RPL26, NACA, RPS27A, RPL34
Column: main.nxml--EEF1A1
Caption: to their Pearson coefficients. The first 50 genes were selected for each EEF1 protein (**Table 1**)  Genes that share similar expression patterns with EEF1 complex proteins in cancer ranked by Pearson correlation coefficient (PCC)Gene symbolRPS3ARPS13RPS23RPS18RPS27ARPL10ARPS6RPLP0RPS15ARPS7RPL5EEF1B2P3RPL26RPL31RPS8RPL27RPL36AEEF1GRPS14RPS29RPSARPL39RPL21RP11-572P18.1RPL7ARPS12RPS10RPL4RPS5EEF1A1RPS3RPL37ARPS17RPS24RPS11RPL14RPL7RPS4XEIF3ERPL17RPL10RPS9BTF3RPL29RPL34RPL12RPS21RPL27ARPL11HNRNPA1

Genes (49): SLC8A2, SYT5, ATP1A3, UCHL1, CPLX2, MAP6, NAP1L5, RUNDC3A, DUSP26, SCN3B, RIPPLY2, KIF1A, HCN1, SYT1, APLP1, INA, FBLL1, TERF2IP, SYP, DYNC1I1, RAB3C, FAM163B, RIMBP2, BEGAIN, SYNGR3, SPTBN4, SCAMP5, CALY, ST8SIA3, BEX1, FAIM2, TAGLN3, SEZ6L2, SYT4, UNC5A, STMN2, CDK5R2, CELF4, PDZD7, TMEM130, TMEM179, CHRNB2, PTPRN, CAMK2B, JPH4, RALYL, MAPK8IP2, CCDC184, GPR22
Column: main.nxml--Unnamed_3

Genes (48): RPL27A, RPS13, RPL14, RPL11, RPS3, RPL36A, RPS29, RPS4X, RPL5, RPL12, RPL29, RPS6, RPS14, RPSA, RPS9, RPS21, RPS10, RPL37A, RPL7, RPL27, RPS17, RPS18, RPL17, RPL39, RPS5, RPS15A, EEF1G, RPL10A, EIF3E, RPL34, RPLP0, RPS7, RPS12, BTF3, RPS27A, RPL26, RPS24, EEF1A1, RPS3A, RPL21, RPL7A, RPL10, RPS11, RPL4, RPS8, RPS23, RPL31, HNRNPA1
Column: main.nxml--Unnamed_6

Paper: PMC6997806
